Paper: PMC2866182
Gene lists read by software from the paper's tables and supplementary files (Rummagene). Names were converted to human gene symbols, whatever the organism studied; row order is not kept.

Column: v1.xml-Table_2-Gene
Genes (14): ACVR2A AIM2 BAX BLM CDX2 CHEK1 E2F4 MSH3 PRDM2 PTEN SEC63 TBP TCF4 TGFBR2

Column: v1.xml-Table_3-Human_gene
Genes (20): ATM AURKA BLM BRCA1 BUB1 BUB1B CCNE1 CDKN2A CENPA CENPH CHEK2 INCENP MGMT MRE11 MUTYH NDC80 TP53 WRN XRCC5 ZWILCH

Column: v1.xml-Table_4-Gene
Genes (24): APBA1 APBA2 APC CACNA1G CALCA CDKN2A ESR1 HIC1 HLTF IGF2 MGMT MLH1 MYOD1 NEUROG1 PAX6 PRDM2 RASSF1 RUNX3 SFRP2 SLC5A8 SOCS1 TIMP3 TUSC3 VIM
